Paper: PMC8519686
Source: Rummagene, which extracts columns of genes from supplementary tables. Genes are given as human symbols even where the study used another organism, and not in the table's order.

Column: BMRI2021-1752570.nxml--Target
Caption: = 127 and kaempferol (degree = 104) in SZRD were docking. As shown in **Table 5**  Docking results of target protein and active compoundQuercetinAKT1IL-6MAPK3TP53VEGFA
Genes (41): MAPK8, TNF, MMP9, STAT3, IL6, EGF, MYC, ERBB2, CAT, IL1B, CASP3, HMOX1, TP53, IL10, MTOR, CCND1, ESR1, SERPINE1, IL2, MAPK1, AKT1, PTGS2, PPARG, VEGFA, CASP8, MAPK3, MAPK14, FOS, CCL2, IL4, VCAM1, CXCL8, AR, EGFR, NOS3, STAT1, ICAM1, BCL2L1, MMP2, JUN, RELA

Column: BMRI2021-1752570.nxml--Core_target
Caption: = 127 and kaempferol (degree = 104) in SZRD were docking. As shown in **Table 5**  Docking results of target protein and active compoundQuercetinAKT1IL-6MAPK3TP53VEGFA
Genes (5): AKT1, VEGFA, IL6, TP53, MAPK3
